Paper: PMC11264143
Gene lists read by software from the paper's tables and supplementary files (Rummagene). Names were converted to human gene symbols, whatever the organism studied; row order is not kept.

Column: bqae079.nxml-Table_2-Protein
Genes (80): AFAP1L2, AFF4, ARNT, ASF1A, B3GNT7, BICD1, BLOC1S5, BRAT1, C1D, CCDC92, CDH2, CDK18, CDK4, CEP131, CP, CYP4V2, DAB2, DCUN1D4, DNAL1, DNMT3A, EXOC3L2, FAM110C, FASTKD3, FBXO38, FDX1, FHIT, FMN2, FOXO1, GATAD1, GEMIN8, GID8, HMGXB4, HOMER1, HPS1, IAPP, INTS15, ITPRID2, KATNBL1, KDM5B, KICS2, KTI12, LARP1B, LIMK2, LLPH, LRRC24, LZTR1, MAMDC2, MCC, MRPL32, MTMR12, NUDT1, PCDHGA2, PDCD2, PDE8A, PIBF1, POLR3E, RABGAP1L, RPL26L1, RPUSD2, SLC38A4, SLC66A2, SOCS2, SSH1, STIM2, STK38, TAF10, TANC1, TMED6, TMEM143, TPK1, TRIM41, TRMT13, TXNIP, UBP1, WDR20, WDR89, WDTC1, YAP1, YRDC, ZC3H6
